Gene lists read by software from the paper's tables and supplementary files (Rummagene). Names were converted to human gene symbols, whatever the organism studied; row order is not kept.

Genes (1881): A1BG, A1CF, AACS, ABCA3, ABCA5, ABCA7, ABCC10, ABCC8, ABHD11, ABHD13, ABHD14A, ABHD14B, ABLIM2, ABRACL, ABTB2, ACACA, ACADSB, ACBD7, ACER3, ACOT8, ACOX1, ACSL3, ACTL6B, ACTN3, ACVR1C, ACYP2, ADA, ADAM12, ADAMTS1, ADAMTS16, ADAMTS5, ADAMTS9, ADAMTSL1, ADCY1, ADGRG1, ADISSP, AGPAT4, AGR2, AGR3, AGT, AHCYL1, AIF1L, AIG1, AIP, AJUBA, AK1, AK5, AK7, AK9, AKAP7, AKT3, ALDH1A1, ALDH2, ALDOA, ALDOC, ALG13, ALG2, ALKBH2, AMBP, AMER3, AMIGO2, AMOT, AMOTL1, AMPD2, AMPD3, ANAPC15, ANK1, ANK2, ANKRD22, ANKRD37, ANKRD39, ANKRD46, ANKRD65, ANKS1B, ANKS4B, ANP32B, ANP32E, ANTXR1, ANXA1, ANXA10, ANXA11, ANXA2, ANXA3, ANXA4, ANXA6, ANXA7, AOC1, AP3B2, APBB1, APH1B, APLP1, APOA2, APOBEC3C, APOBEC3G, APOC1, APOC3, APOE, APOOL, AQP11, ARFGAP3, ARFGEF3, ARHGAP21, ARHGAP26, ARHGAP4, ARHGAP42, ARHGAP6, ARHGEF28, ARHGEF9, ARL13B, ARL4C, ARL4D, ARL6IP5, ARL6IP6, ARMC10, ARMCX1, ARMCX2, ARMCX3, ARMCX4, ARRDC4, ARV1, ARX, ASAP2, ASB13, ASB8, ASB9, ASCL1, ASCL2, ASF1A, ASF1B, ASGR2, ASIC2, ASPHD1, ASPM, ASRGL1, ASS1, ATAD2, ATAD5, ATCAY, ATF7IP2, ATL1, ATOSA, ATP1A1, ATP2A2, ATP2A3, ATP2B4, ATP6AP1, ATP6V0B, ATP6V0E2, ATP6V1A, ATP6V1B2, ATP6V1D, ATP8A1, ATPAF1, AUH, AURKB, AUTS2, AZI2, B2M, B3GALNT1, B3GNT7, B4GALT3, B4GAT1, BAALC, BACE1, BACE2, BAIAP2L2, BAIAP3, BARD1, BARX2, BAZ1A, BBC3, BBLN, BCAR3, BCAS4, BCAT2, BCL2L12, BCL7A, BEX2, BIRC5, BLM, BLOC1S1, BLOC1S4, BLTP3B, BLVRA, BMERB1, BMP2, BMP7, BMPR1B, BNIP3, BNIP3L, BORCS5, BPNT1, BRCA1, BRCA2, BRD7, BRD9, BRI3, BRIP1, BTBD17, BTBD3, BTD, BTG2, BTRC, BUB1, BUB1B, C12orf76, C14orf132, C14orf93, C17orf100, C19orf12, C19orf33, C1QL1, C1orf116, C1orf198, C22orf42, C2CD4A, C2orf15, C6orf118, C7, C8G, CA2, CA4, CA8, CACFD1, CACNA1A, CACNA2D1, CACNA2D2, CACNB2, CADM2, CADM3, CADPS, CALB1, CALB2, CALCOCO2, CALD1, CALHM3, CALY, CAMK2B, CAMK2N1, CAPN2, CAPSL, CAT, CBFA2T2, CBLN4, CBX2, CBX3, CBX5, CCDC126, CCDC18, CCDC181, CCDC24, CCDC28B, CCDC34, CCDC80, CCDC88A, CCDC88C, CCDC91, CCN1, CCN2, CCNA2, CCNB1, CCNB2, CCND1, CCND2, CCNG2, CCNH, CCS, CD200, CD36, CD46, CD47, CD72, CD74, CD82, CD9, CD99L2, CDC20, CDC25C, CDC42EP3, CDC45, CDC6, CDC7, CDCA5, CDCA7, CDCA8, CDH10, CDH18, CDH2, CDH4, CDH6, CDK1, CDK14, CDK5, CDK5R2, CDKAL1, CDO1, CDT1, CEBPD, CELF3, CELF4, CELSR3, CENPE, CENPF, CENPK, CENPM, CENPN, CENPU, CENPV, CENPW, CEP112, CEP126, CEP15, CERKL, CETN3, CFAP107, CFAP126, CFAP157, CFAP43, CFAP45, CFAP95, CFC1, CFTR, CGA, CHAF1A, CHAMP1, CHEK1, CHEK2, CHGA, CHGB, CHM, CHML, CHN2, CHODL, CHRNA3, CHRNB4, CHST8, CHST9, CHTF18, CIBAR2, CIMAP1B, CIP2A, CIROZ, CISD1, CITED4, CKAP2, CKAP2L, CKMT1A, CKMT1B, CKS1B, CKS2, CLCN4, CLDN1, CLDN4, CLDN5, CLDN6, CLDN7, CLEC2D, CLGN, CLIC4, CLIC5, CLIP3, CLIP4, CLK3, CLSPN, CLSTN2, CLSTN3, CLU, CMIP, CMTM3, CMTM8, CNGA3, CNN2, CNN3, CNTN4, COBL, COCH, COG6, COL14A1, COL2A1, COL4A1, COL4A2, COMMD10, COMMD4, COPG1, CORO2B, COTL1, COX7A2L, COXFA4, COXFA4L3, CPA1, CPAP, CPE, CPEB4, CPLX2, CPM, CPNE4, CPNE9, CPT1C, CPXM1, CRABP2, CRACR2B, CRAT, CRELD1, CRH, CRIP1, CRIP3, CRISPLD1, CRMP1, CROT, CRTAP, CRTC1, CRYBA2, CSRNP3, CTBS, CTDSPL, CTDSPL2, CTHRC1, CTNNAL1, CTNND2, CTSC, CTSH, CTSV, CUL7, CXCL12, CXXC4, CYB561, CYB5R1, CYB5R3, CYBA, CYP1B1, CYP27A1, CYP51A1, CYSTM1, CYYR1, DAAM1, DACH1, DACH2, DAPK1, DAZAP1, DBF4, DCX, DDC, DDX18, DEK, DENND4A, DEPDC1, DEPP1, DGKD, DGKG, DHFR, DHRS1, DHRS12, DHRS2, DHRS3, DIAPH3, DIRAS3, DISP3, DLGAP5, DLK1, DLL4, DMXL2, DNA2, DNAH12, DNAH7, DNAI2, DNAI7, DNAJB1, DNAJB2, DNAJB9, DNAJC1, DNAJC12, DNAJC18, DNAJC28, DNAJC9, DNM1, DNMT1, DPEP1, DPP10, DPP6, DRC1, DRC12, DSN1, DTL, DTX3, DTX4, DUSP18, DUSP26, DUSP6, DUSP9, DYNC2LI1, DYNLT5, DZIP3, E2F7, EBPL, ECH1, ECI1, ECRG4, EDEM3, EDIL3, EDN1, EEF1D, EFEMP1, EFHC1, EFNA4, EFNB1, EFNB2, EGFL7, EGLN3, EHBP1, EHBP1L1, EHF, EIF4EBP2, ELAPOR1, ELAVL2, ELAVL4, ELF3, ELL2, ELOVL4, ELOVL6, ELP4, EMC7, EML6, ENKUR, ENO2, ENPP2, EPB41L2, EPCIP, EPHA4, EPHA7, EPHB2, EPHB4, EPHX1, EPHX2, EPOR, ERBB2, ERG28, ERICH2, ERICH3, ERICH5, ERLEC1, ERLN, ERO1B, ESCO2, ESD, ESRRG, ESYT1, ETFDH, ETFRF1, ETV1, EVA1B, EXOC7, EXOSC8, EXT1, EZH2, EZR, F10, F12, F2, F7, FAAH, FABP5, FABP7, FAM111A, FAM111B, FAM135B, FAM167A, FAM174A, FAM174B, FAM216A, FAM219A, FAM227A, FAM241B, FAM3C, FAM81B, FANCD2, FANCI, FAXDC2, FBLN1, FBXL15, FBXL16, FBXO16, FBXO41, FBXO5, FBXO8, FEM1B, FEN1, FEV, FFAR2, FGB, FGD4, FGF11, FGF12, FGF14, FGF9, FGFR1, FGFR2, FGG, FHIT, FILIP1L, FKBP1B, FLNA, FLVCR1, FMN2, FMR1, FN1, FNDC11, FOXA1, FOXA3, FOXC1, FOXE1, FOXJ1, FOXM1, FOXP2, FRAS1, FRMD4A, FRMD4B, FRZB, FSCN1, FSD1, FSTL1, FSTL4, FSTL5, FTCD, FUBP3, FUS, FXYD3, FZD5, FZD7, G0S2, GAA, GABARAPL1, GABARAPL2, GABRB3, GAD2, GADD45A, GADD45B, GADD45G, GADL1, GAL, GALK2, GALNT11, GALNT14, GALNT7, GALR2, GALT, GAR1, GAS6, GASK1B, GAST, GATA4, GATA6, GBA2, GC, GCA, GCAT, GCH1, GCHFR, GCK, GCLM, GCNT1, GDAP1, GDAP1L1, GDF15, GET1, GHRL, GINS1, GINS2, GIPC1, GIPR, GJC1, GLI3, GLIPR2, GLRB, GLRX, GLTPD2, GLYCTK, GMNN, GMPPA, GNAI1, GNAO1, GNAZ, GNG2, GNG3, GNG4, GNS, GOLM2, GOLT1A, GORASP2, GPAT4, GPBAR1, GPC3, GPCPD1, GPD1, GPI, GPR119, GPR142, GPR155, GPR160, GPR180, GPX7, GPX8, GRAMD2A, GRB14, GRHL2, GRIA2, GRIA3, GRIN3A, GRK4, GSTA1, GSTA2, GSTA4, GSTO2, GSTP1, GTSE1, GUCA2B, GYPC, H1-0, H1-2, H2AC6, H2AJ, H2AX, H2BC11, H2BC12, H2BC5, H4C3, HACE1, HADH, HAGH, HAGHL, HAP1, HAT1, HAUS1, HEBP2, HECTD4, HECW2, HEG1, HELLS, HELZ2, HEPACAM2, HERC5, HES1, HES4, HID1, HIP1, HIPK3, HJURP, HMGA1, HMGA2, HMGB1, HMGB2, HMGCLL1, HMGCS2, HMGN2, HMMR, HNF1A, HNRNPAB, HNRNPD, HNRNPF, HNRNPL, HNRNPM, HNRNPU, HOXA2, HOXB4, HPDL, HPGD, HPN, HS6ST2, HSD11B1L, HSD17B14, HSD17B7, HSPB1, HSPG2, HTATSF1, HYI, ICA1, ID1, ID3, IDI1, IDS, IFFO1, IFI16, IFI27L2, IFI6, IFITM1, IFITM2, IFITM3, IFNAR1, IGDCC3, IGF2BP1, IGF2BP3, IGFBP2, IGFBP6, IGFBP7, IGFBPL1, IGSF1, IGSF10, IKBKE, IL20RA, IL6R, IMPA1, INA, INS, INSIG1, INSM1, IQSEC1, IRF7, ITGA1, ITGA4, ITIH1, ITLN2, ITSN2, JAM3, JAZF1, JKAMP, JUNB, KAT2B, KAT6B, KCNB2, KCNH6, KCNJ11, KCNJ6, KCNK16, KCNK17, KCNN3, KCNT2, KCTD12, KDM1A, KHDRBS2, KHK, KHSRP, KIAA1217, KIF11, KIF12, KIF14, KIF15, KIF18A, KIF19, KIF1A, KIF1C, KIF20B, KIF23, KIF2C, KIF3A, KIF3C, KIF4A, KIF5C, KIFAP3, KIRREL2, KITLG, KLF10, KLF4, KLF5, KLF9, KLHDC8B, KLHL14, KLHL23, KLHL42, KLHL5, KNL1, KNOP1, KNTC1, KPNA4, KPNA6, KRT15, KRT18, KRT222, KRT8, LAD1, LAMA1, LAMC1, LAPTM4B, LBR, LCOR, LCORL, LDB2, LDHB, LDLRAP1, LGALS3, LGALS8, LIFR, LIG1, LIG4, LIN28A, LINGO2, LIPA, LLGL2, LMNB1, LMNB2, LMO2, LMO4, LNPK, LOC389831, LOC728392, LPCAT4, LRAT, LRCH2, LRP2, LRRC1, LRRC23, LRRC24, LRRCC1, LRRFIP1, LRRN1, LRRN2, LRRTM1, LSM3, LSM5, LSM6, LSM7, LSS, LTBP1, LUC7L2, LUZP1, LUZP2, LY6E, LY6H, LYAR, LYG2, LYPD1, LYPD6, LYPD6B, LYSMD2, LYST, LZTS2, MAD2L1, MAFB, MAGED1, MAGEH1, MAGI1, MAGIX, MAGOH, MAGOHB, MAK, MALL, MAML3, MAN1A1, MANEAL, MAP1A, MAP1B, MAP1LC3A, MAP2, MAP2K1, MAP3K20, MAP4K1, MAP6, MAPK13, MAPK3, MAPK8IP2, MAPRE3, MAST1, MAT2B, MATN2, MBP, MCF2L, MCFD2, MCM10, MCM2, MCM3, MCM4, MCM5, MCM6, MCM7, MDK, ME3, MEAK7, MECOM, MEIS2, MELK, MEX3A, MFAP2, MFAP4, MFNG, MFSD6, MGAT4A, MGRN1, MGST1, MGST2, MIA2, MICAL1, MID1, MIDN, MIGA1, MINDY1, MKI67, MLEC, MLF1, MLLT11, MLXIPL, MMD, MMP11, MMUT, MND1, MOB1B, MOGS, MORN2, MORN3, MPHOSPH10, MPHOSPH6, MPP1, MRI1, MRPL16, MSH2, MSH6, MSMB, MSMO1, MSN, MSRA, MSRB1, MTCL3, MTMR7, MTSS1, MTTP, MTUS1, MTUS2, MUC16, MUTYH, MYBL2, MYC, MYCN, MYEF2, MYG1, MYH9, MYL9, MYLIP, MYO16, MYO18A, MYO3A, MYO5B, MYT1, MZT2A, MZT2B, NAAA, NAB1, NABP2, NACA2, NACAD, NAP1L2, NARF, NASP, NAV1, NAV3, NBEA, NBEAL2, NCAPD2, NCAPG, NCAPG2, NCAPH, NCBP1, NDC80, NDFIP2, NDUFAF4, NECAP1, NEFL, NEGR1, NEK11, NENF, NES, NET1, NETO1, NETO2, NEURL1, NEUROD1, NEUROG3, NFASC, NFE2L2, NFIB, NFKB1, NFYB, NHS, NIPSNAP1, NIPSNAP3A, NKX2-2, NLGN4X, NME2, NME3, NNAT, NOAZFP, NOL3, NOL4, NOPCHAP1, NOVA1, NPAS3, NPC1L1, NPDC1, NPM2, NPTN, NPW, NQO2, NR0B1, NR0B2, NR2F2, NRARP, NRP2, NRXN1, NSG1, NT5C, NTF3, NTRK2, NTS, NUCB1, NUCB2, NUDT1, NUF2, NUP50, NUP85, NUSAP1, NXPE3, NXPH2, OAZ2, OBI1, OCIAD2, ODAD3, ODAD4, ODC1, OIP5, OLFM1, ONECUT1, OPN3, OR51E1, ORC6, ORMDL3, OSBPL1A, OSBPL3, OSR1, OTULINL, OVGP1, P2RX4, P3H1, P4HA1, P4HTM, PABPC1, PABPC3, PABPC4, PAK3, PALMD, PAM, PAPPA2, PAPSS2, PARD6A, PARVB, PAWR, PAX4, PAX6, PAX9, PBK, PBXIP1, PCBD1, PCBP4, PCDH19, PCDHGB6, PCIF1, PCLAF, PCLO, PCNA, PCNT, PCSK1, PCSK1N, PCSK2, PCSK9, PCYT1B, PDCD2L, PDCD7, PDE3B, PDE4C, PDE4DIP, PDE5A, PDE6D, PDGFC, PDHA1, PDHB, PDHX, PDK4, PDLIM1, PDPN, PDX1, PDXDC1, PDZRN3, PECR, PELI3, PEMT, PER1, PET100, PFKFB4, PFKP, PGA5, PGAM2, PGF, PGK1, PGM1, PHACTR2, PHF21A, PHF5A, PHGDH, PHLDA3, PHLDB3, PHTF1, PIGP, PIM2, PINX1, PIP4P2, PIPOX, PITRM1, PITX1, PITX2, PKIB, PKP2, PLAAT3, PLAC8, PLCB4, PLCE1, PLCL1, PLCXD3, PLD1, PLD3, PLD5, PLEKHA6, PLEKHB1, PLEKHG1, PLEKHO1, PLIN3, PLK4, PLLP, PLP2, PLPP5, PLPPR1, PLPPR2, PLRG1, PLS1, PLS3, PLSCR1, PLXNA2, PLXNC1, PNMA2, PNMA8A, PNPLA8, PNRC2, POC1A, POGLUT3, POLA1, POLD4, POLE, POLE3, POLE4, POLR1G, POMT2, POU2F2, PPFIBP2, PPM1K, PPP1R14B, PPP1R14C, PPP1R15A, PPP1R1A, PPP1R3B, PPP1R3C, PPP1R3E, PRAF2, PRC1, PRDM1, PREPL, PRIM1, PRKCH, PRKDC, PRKX, PROC, PRODH, PROX1, PRPS1, PRPS2, PRR11, PRR15, PRR15L, PRRG2, PRSS12, PRSS22, PRSS35, PRSS8, PRTG, PRUNE2, PRXL2A, PSAT1, PSCA, PSD, PSEN2, PSIP1, PSMB10, PSMF1, PSMG4, PTGER2, PTGER3, PTHLH, PTMA, PTMS, PTPN13, PTPN14, PTPRN, PTPRN2, PTS, PTTG1, PUS1, PUS7, PXK, PXMP2, PXYLP1, QDPR, QPCT, QPRT, RAB11A, RAB11FIP4, RAB17, RAB26, RAB27A, RAB27B, RAB29, RAB30, RAB32, RAB33A, RAB36, RAB39B, RAB3B, RAB3C, RAB3D, RABEPK, RABGGTB, RAD51AP1, RALGAPA2, RALGPS1, RALYL, RANBP1, RAP1GAP, RAP1GAP2, RAPGEF5, RARB, RARRES2, RASA4, RASD1, RASEF, RASGRP1, RASL11A, RASSF6, RBFOX1, RBFOX3, RBKS, RBM38, RBMS3, RBMX2, RBPMS, RCC1, RCC2, RCN2, RDH11, RECQL4, REEP2, REEP3, REEP5, REM2, RESF1, REST, RFC2, RFC3, RFC4, RFK, RFX3, RFX6, RGL1, RGL3, RGN, RGS16, RGS17, RGS2, RGS6, RGS9, RHOB, RHOH, RHPN1, RIC3, RIDA, RIIAD1, RIMBP2, RIMKLA, RIMS2, RIPOR2, RIPPLY3, RMI2, RNASE1, RNASE4, RNASEH2A, RND3, RNF11, RNF113A, RNF157, RNF183, ROR1, RPA3, RPL12, RPL18A, RPL22, RPL26, RPL28, RPL29, RPL32, RPL34, RPL35, RPL36, RPL37, RPL38, RPL39, RPL39L, RPL41, RPLP1, RPLP2, RPS10, RPS14, RPS15, RPS19, RPS2, RPS21, RPS25, RPS27, RPS27A, RPS28, RPS29, RPS3A, RPUSD4, RRAGA, RRAGD, RRBP1, RRM1, RRM2, RRP1, RRP1B, RRS1, RSAD1, RSAD2, RSPH3, RSPH9, RTKN2, RTL5, RTL8B, RTN1, RUBCN, RUFY3, RUNDC3A, RUNX1T1, RYBP, RYR1, RYR2, S100A10, S100A11, S100A14, SACK1D, SAE1, SAMD3, SAMD5, SAMSN1, SAPCD2, SARAF, SARDH, SAT1, SBK1, SCAMP1, SCAMP5, SCAPER, SCARB2, SCD5, SCFD1, SCG2, SCG3, SCG5, SCGN, SCN3A, SCNN1A, SCOC, SCPEP1, SDC1, SDHB, SEC11C, SEC22B, SEC24D, SELENBP1, SELENOM, SELENOT, SEMA3B, SEMA3C, SEMA3D, SERGEF, SERINC1, SERP2, SERPINA1, SERPINF2, SERPINH1, SET, SETDB2, SEZ6L, SEZ6L2, SFMBT2, SFPQ, SFRP5, SGCB, SGCD, SGIP1, SGK1, SGK2, SGO2, SGPL1, SH2D3C, SH3KBP1, SH3TC1, SHH, SHISA9, SIDT2, SIM1, SIPA1L3, SIRT2, SIVA1, SKA1, SKA2, SKA3, SKAP2, SKIC3, SLBP, SLC12A2, SLC16A1, SLC16A11, SLC16A12, SLC16A9, SLC17A5, SLC17A6, SLC17A8, SLC17A9, SLC18A1, SLC18A2, SLC1A3, SLC20A1, SLC22A17, SLC25A13, SLC25A20, SLC25A24, SLC25A29, SLC25A4, SLC25A43, SLC25A53, SLC29A1, SLC2A6, SLC30A5, SLC35G2, SLC36A4, SLC38A1, SLC38A3, SLC39A13, SLC43A2, SLC4A4, SLC4A8, SLC7A11, SLC7A2, SLC7A5, SLC7A8, SLC9B2, SLF1, SLFN12, SLIRP, SLIT2, SMAGP, SMARCA2, SMARCD1, SMC2, SMC4, SMIM29, SMIM5, SMO, SMOC2, SMPD1, SMPDL3A, SMYD3, SNAP23, SNAP25, SNCA, SND1, SNRPA, SNRPD2, SNRPE, SNRPF, SNRPG, SNX14, SNX9, SOAT1, SOCS6, SORBS2, SOX1, SOX11, SOX2, SOX21, SOX4, SPAG1, SPAG6, SPARC, SPART, SPATA13, SPATA2, SPATC1L, SPC25, SPINK5, SPINT2, SPIRE2, SPMIP6, SPOCK3, SPP1, SPRED1, SPRED3, SPRY1, SPTLC3, SRGAP1, SRRM1, SRRM3, SRRM4, SRSF3, SRSF7, SSBP4, SSR4, SSTR2, ST14, ST18, ST3GAL3, ST3GAL6, ST6GALNAC3, ST6GALNAC5, ST8SIA3, ST8SIA4, STARD4, STARD9, STC1, STC2, STK17A, STK33, STK38L, STMN2, STMN4, STX1A, STXBP1, STXBP5L, STXBP6, SULT1A2, SULT1E1, SURF4, SUSD4, SV2A, SVIL, SVOP, SYNCRIP, SYNE1, SYNE2, SYNJ2, SYP, SYT11, SYT13, SYT14, SYT17, SYT4, SYT5, SYT7, TACC2, TACC3, TAF10, TAF15, TAGLN, TAGLN3, TBC1D8B, TBCB, TBCC, TCEA3, TCEAL1, TCEAL2, TCEAL3, TCIM, TCIRG1, TCN1, TCOF1, TCTA, TCTN1, TDO2, TDRD7, TDRKH, TEAD2, TECPR1, TEDC1, TENM2, TES, TESC, TESK1, TEX10, TFAM, TGFB2, TGIF1, TH, THBS3, THEM6, THOC1, THRB, THSD4, TIMELESS, TINCR, TIPIN, TIPRL, TK1, TLCD3B, TLCD4, TLE4, TLE6, TLR5, TM7SF2, TMA7, TMBIM4, TMCC3, TMED3, TMED6, TMED8, TMEM100, TMEM132B, TMEM145, TMEM163, TMEM164, TMEM17, TMEM171, TMEM184A, TMEM190, TMEM196, TMEM200A, TMEM258, TMEM263, TMEM37, TMEM53, TMEM70, TMEM86B, TMOD2, TMPO, TMPRSS2, TMPRSS4, TMPRSS6, TMSB10, TMSB15A, TMSB4X, TMTC1, TMX4, TNFRSF12A, TNFSF10, TNFSF13B, TNIK, TOGARAM2, TOLLIP, TOM1L1, TOP2A, TOP2B, TOR2A, TOX, TP53, TP53BP2, TP53INP1, TPCN1, TPH1, TPI1, TPM4, TPST2, TPX2, TRA2B, TRAF3IP2, TRIM28, TRIM71, TRIP13, TRIP6, TRIQK, TROAP, TRPM5, TSC22D3, TSPAN1, TSPAN12, TSPAN2, TSPAN32, TSPAN5, TSPAN6, TSPYL2, TSTD3P, TTC39A, TTC5, TTK, TTLL10, TTLL6, TTN, TTR, TUBA1A, TUBA1B, TUBA4A, TUBB2B, TUNAR, TUSC3, TXNIP, TYMS, U2AF1, UACA, UAP1, UBE2C, UBE2QL1, UBE2T, UBLCP1, UBR4, UBTD2, UBXN10, UCHL1, UCP2, UGDH, UHRF1, UMPS, UNC13A, UNC13B, UNC45A, UNC5C, UNC79, UNC80, UNG, UPK1B, USH1C, USP1, VAMP2, VAT1, VCAN, VEGFB, VGLL4, VIL1, VKORC1, VLDLR, VPS13C, VPS37A, VRK1, VSIG1, VWA5A, VWA5B2, WASHC3, WASHC4, WBP2, WDHD1, WDR43, WDR54, WDR59, WDR76, WDR77, WEE1, WFS1, WIPI1, WNK3, WNT5A, WSCD1, WWC1, WWTR1, XRN1, YAP1, YBX3, YIF1A, YIPF4, YIPF6, YPEL5, YWHAH, ZBED3, ZCCHC18, ZCCHC9, ZDBF2, ZDHHC9, ZFP36, ZFP36L1, ZFP36L2, ZHX3, ZMYND10, ZNF184, ZNF226, ZNF395, ZNF44, ZNF503, ZNF532, ZNF546, ZNF695, ZNF764, ZNF883, ZSWIM9, ZWINT
Column: NIHMS1640257-supplement-1640257_SuppData3.xlsx-Switch_genes-Note_This_sheet_is_the_statistics_of_Switch_genes
Caption: or 77% showed dynamic expression pattern during the β-cell differentiation (Extended Data Fig. 5a, **Supplementary Data 3**)

Genes (359): AACS, ABCA5, ABCC8, ABHD13, ABHD14A, ACTL6B, ACVR1C, ACYP2, ADAM12, ADAMTS5, ADAMTS9, ADAMTSL1, ADCY1, ADGRG1, AHCYL1, AK5, ALDH1A1, AMIGO2, AMPD2, ANKRD39, ANKS4B, ANXA10, ANXA6, AP3B2, APOC3, ARHGAP6, ARL13B, ARX, ASCL1, ASIC2, ATOSA, ATP2A2, ATP2A3, ATP6AP1, ATP6V0B, ATP6V0E2, ATP6V1A, BAALC, BACE1, BAIAP2L2, BBLN, BCAR3, BCAT2, BTBD3, BTG2, C14orf93, C19orf12, C1QL1, C2CD4A, C7, CACNA2D1, CADM2, CADM3, CADPS, CALCOCO2, CALY, CAMK2B, CBLN4, CCDC28B, CCDC88A, CCDC88C, CCDC91, CD200, CD74, CD82, CD99L2, CDH18, CDH4, CDK5, CDKAL1, CELF3, CELF4, CFAP157, CFAP45, CFAP95, CHGA, CHGB, CHRNA3, CIMAP1B, CIROZ, CISD1, CLDN5, CLGN, CMIP, CNGA3, CORO2B, CPE, CPEB4, CRACR2B, CRISPLD1, CRMP1, CRYBA2, CXCL12, CXXC4, CYB561, CYB5R3, CYP51A1, CYSTM1, DAAM1, DCX, DDC, DGKG, DHRS2, DMXL2, DNAH12, DNAH7, DNAI7, DNAJB9, DNAJC1, DNAJC12, DPEP1, DRC12, DUSP26, DYNLT5, EHBP1L1, ELAPOR1, ELOVL4, EML6, ENKUR, ENPP2, ERICH3, ERLN, ERO1B, ESYT1, ETV1, EVA1B, FABP7, FAM174A, FBXL15, FEV, FGD4, FGF14, FLVCR1, FOXJ1, FSTL5, G0S2, GADD45G, GBA2, GCH1, GCK, GCLM, GCNT1, GLTPD2, GLYCTK, GNAO1, GNG2, GNS, GPAT4, GPBAR1, GPD1, GRIA2, GRIA3, GRIN3A, GSTA4, HADH, HAGH, HAP1, HECTD4, HEPACAM2, HERC5, HID1, HSD17B14, HTATSF1, IDI1, IDS, IGSF1, IKBKE, IL6R, INA, INSIG1, INSM1, ITGA1, JUNB, KAT6B, KCNH6, KCNJ11, KCNJ6, KCNK17, KCNN3, KCTD12, KIF3A, KIF5C, KLHL42, KRT15, LDLRAP1, LIG4, LIPA, LRRFIP1, LRRTM1, MAFB, MAN1A1, MANEAL, MAP1A, MAP2, MAP6, MAPK3, MCFD2, MFNG, MGAT4A, MLF1, MSN, MSRA, MSRB1, MTCL3, MTSS1, NAV1, NAV3, NECAP1, NEGR1, NEUROD1, NEUROG3, NFASC, NKX6-1, NOL4, NPM2, NPTN, NRXN1, NUCB2, P4HTM, PAK3, PAPPA2, PAPSS2, PARVB, PAX4, PAX6, PCNT, PCSK1, PCSK2, PDE4DIP, PDHB, PDX1, PDZRN3, PEMT, PIPOX, PKIB, PLAC8, PLCB4, PLCXD3, PLD3, PLXNA2, POU2F2, PPP1R14C, PPP1R1A, PROC, PRPS1, PRSS12, PRUNE2, PSCA, PTGER2, PTHLH, PTPRN2, PXK, QDPR, QPCT, RAB26, RAB33A, RAB3C, RABGGTB, RASA4, RASSF6, RBFOX3, REEP2, REEP3, RFK, RFX3, RFX6, RGL1, RGS16, RGS2, RGS9, RHOB, RHPN1, RIIAD1, RIMBP2, RIMS2, RSPH9, RTN1, RUFY3, RUNDC3A, RUNX1T1, RYBP, RYR1, SAMD3, SAMSN1, SCG2, SCG3, SCG5, SCN3A, SEC11C, SEC24D, SERGEF, SGCD, SIM1, SLC16A11, SLC16A12, SLC17A6, SLC18A1, SLC25A4, SLC29A1, SLC2A6, SLC4A8, SLC7A2, SLC7A8, SMARCA2, SMC2, SMIM5, SOAT1, SORBS2, SPAG6, SPATC1L, SPOCK3, SSBP4, SSTR2, ST18, ST3GAL6, ST6GALNAC5, ST8SIA3, ST8SIA4, STC1, STMN2, STX1A, STXBP1, SURF4, SVOP, SYNJ2, SYT11, SYT13, SYT5, SYT7, TACC2, TAGLN3, TBCB, TCTA, TDO2, TECPR1, TENM2, THSD4, TMEM171, TMEM190, TMEM200A, TMEM53, TMEM70, TOX, TP53INP1, TPST2, TSPAN1, TSPAN32, TSPAN5, TTR, TUBA1A, TUBA4A, UCHL1, UCP2, UNC80, VKORC1, WFS1, WIPI1, YIF1A, ZMYND10
Column: NIHMS1640257-supplement-1640257_SuppData3.xlsx-Endocrine_regulome-Unnamed_1
Caption: or 77% showed dynamic expression pattern during the β-cell differentiation (Extended Data Fig. 5a, **Supplementary Data 3**)

Genes (199): AIF1L, ANP32B, ANXA1, AOC1, ASPM, ATAD2, ATP1A1, BCL7A, BLOC1S4, BRCA2, BRI3, BUB1, BUB1B, C19orf33, CALD1, CAPN2, CBX3, CBX5, CCNA2, CCNB1, CD9, CDC20, CDC42EP3, CDC6, CDCA5, CDCA7, CDK1, CEBPD, CENPM, CENPN, CENPU, CENPV, CHAF1A, CKS1B, CKS2, CLEC2D, CLSPN, CNN2, COMMD4, COXFA4, CRIP1, CYP1B1, DDX18, DNAJB1, DNMT1, EBPL, EHBP1, ESCO2, EXOSC8, EZH2, EZR, FABP5, FBLN1, FBXO5, FEN1, FRZB, FXYD3, FZD7, GATA6, GINS2, GMNN, HEBP2, HELLS, HES1, HES4, HIP1, HMGA1, HMGB1, HMMR, HNRNPAB, HNRNPD, HNRNPL, HNRNPM, HOXB4, ID3, IGDCC3, IGF2BP1, IGF2BP3, IGFBP2, IGFBP6, ITLN2, KDM1A, KIF11, KLF5, KLHL14, LBR, LMNB1, LRRCC1, LRRN1, LSM5, LSM6, LUC7L2, MAD2L1, MAGI1, MCM3, MCM4, MCM6, MCM7, MDK, MEIS2, MEX3A, MIDN, MKI67, MND1, MTUS1, MYH9, MZT2B, NAB1, NASP, NCAPG, NDC80, NENF, NETO2, NFE2L2, NR2F2, NTF3, NUDT1, NUSAP1, OIP5, PBK, PCNA, PHACTR2, PLEKHO1, POLE3, POLE4, PPP1R15A, PRKDC, PRR11, PRR15, PTMA, PTMS, PTPN13, PTTG1, RAD51AP1, RANBP1, RARB, RARRES2, RMI2, RNASE1, RPL12, RPL28, RPL32, RPL34, RPL35, RPL37, RPLP2, RPS10, RPS14, RPS2, RPS29, RPS3A, RRM1, RRM2, RTKN2, S100A10, S100A11, SAE1, SAT1, SCD5, SCNN1A, SDC1, SEMA3C, SET, SFPQ, SKA1, SKA3, SLC38A1, SMARCD1, SMC4, SNRPE, SNRPF, SOX11, SOX2, SOX21, SOX4, SPINK5, SRSF3, SYNCRIP, TACC3, THRB, TK1, TMEM100, TMEM258, TMPO, TMSB10, TMSB4X, TOP2A, TP53BP2, TPX2, TRA2B, TROAP, TTK, UBE2C, UBE2T, YAP1, YBX3, ZBED3, ZFP36L2, ZNF503
Column: NIHMS1640257-supplement-1640257_SuppData3.xlsx-Non-endocrine_regulome-Unnamed_1
Caption: or 77% showed dynamic expression pattern during the β-cell differentiation (Extended Data Fig. 5a, **Supplementary Data 3**)

Genes (176): AASS, ACAA2, ACAT2, ACTR2, ADM, AKIRIN1, AMD1, ANXA5, APLP2, APOE, ARGLU1, ARL6IP1, ATP2B1, ATP5PB, AZIN1, BCAT1, BNIP3L, BUB3, CALD1, CALM3, CAPZB, CASP3, CCNB1IP1, CCNC, CCND1, CD24, CD9, CEBPZ, CENPV, CIRBP, CKB, CNMD, CNN3, CNPY2, CNTNAP2, COX5A, CRIPTO, CTSC, CTSV, CYCS, DDOST, DDX21, DKC1, DLK1, DNMT3A, DNMT3B, DPPA4, DUSP6, DUT, EIF3A, EIF3M, EIF4B, EIF6, ENC1, EPCAM, EPRS1, EZR, F11R, FABP7, FADS1, FBLN1, FKBP4, FRZB, G3BP2, GART, GDI2, GLOD4, GNL2, GNL3, GPC3, GPI, GPM6B, GRSF1, GULP1, HK1, HMGA2, HMGB2, HMGCR, HNRNPF, HNRNPR, HPRT1, HSD17B4, HSPA4, HSPA8, HSPA9, HSPD1, ID3, IMP3, ITM2B, ITM2C, JADE1, JARID2, JMJD1C, KPNA3, L1TD1, LAPTM4A, LARP7, MAD2L2, MAGED2, MAP1B, MDH2, MEST, MGST1, MLLT11, MRPL42, MSH2, MTF2, NAE1, NCAPG, NOL11, NOLC1, NR6A1, NUCKS1, OAZ2, PALLD, PAPSS1, PARP1, PCLAF, PCNA, PDLIM1, PEBP1, PLS3, RAB13, RAB34, RAI14, RARS1, RBPJ, RBPMS2, RPF2, RPL13A, RRM1, RRM2, RSL24D1, RTN4, RUVBL1, SAT1, SDAD1, SDC2, SEPTIN11, SEPTIN7, SERPINH1, SFRP1, SFRP2, SKIL, SLC16A1, SLC25A5, SLC2A3, SMARCA4, SPINT2, ST6GALNAC5, STMN1, TALDO1, TARS1, TBCB, TERF1, THY1, TMEM123, TPBG, TRIP6, TSPAN3, TSR1, TUBA1A, TXLNG, TYMS, UBXN4, UGP2, UNG, USO1, USP44, VCAN, VCL, VIM, VSNL1, YTHDF2, ZFP42, ZNF770
Column: NIHMS1640257-supplement-1640257_SuppData1.xlsx-markers_S0-Unnamed_5
Caption: cells from every time point into populations (Fig. 1a, c, data QC summary in **Supplementary Data 1**)

Genes (927): AASDHPPT, ABI2, ABRACL, ACOT13, ACTB, ACTN1, ACTR2, ADIPOR1, ADSL, AHCY, AKAP9, AKIRIN1, ALDH3A2, ALDH9A1, ALDOA, ALKBH7, ANKRD12, ANP32B, AP1M2, AP2M1, AP2S1, APLP2, APMAP, APRT, ARGLU1, ARL2, ARL3, ARL6IP1, ARMCX2, ARPC1A, ARPC3, ASNS, ATAD5, ATIC, ATP1B3, ATP2B1, ATP5F1A, ATP5F1B, ATP5F1D, ATP5IF1, ATP5MC1, ATP5MC2, ATP5MC3, ATP5MG, ATP5MJ, ATP5MK, ATP5PD, ATP5PF, ATP5PO, ATP6V0E1, ATP6V1B2, ATP6V1F, ATP6V1G1, ATXN10, AZIN1, B2M, BCCIP, BEX1, BEX2, BEX3, BLVRB, BPTF, BRK1, BST2, BTF3, BUD31, C12orf57, C19orf53, CA2, CACYBP, CALD1, CALM1, CALU, CAMTA1, CAP1, CAPRIN1, CAPZA2, CBS, CBX3, CBX5, CCDC34, CCDC47, CCDC59, CCNB2, CCNC, CCND1, CCNG1, CCNI, CCT4, CCT7, CCT8, CD63, CDC20, CDC5L, CDK1, CDK5RAP2, CENPE, CENPF, CENPV, CEP70, CFAP20, CFAP298, CFDP1, CHCHD1, CHCHD10, CHCHD2, CHD2, CHD4, CHMP2A, CIAO2A, CIAO2B, CIRBP, CISD1, CITED2, CKS2, CLDND1, CLIC4, CLSPN, CMC2, CNDP2, CNIH4, CNN2, CNN3, CNPY2, CNTNAP2, COA4, COA6, COMMD6, COPB2, COPS3, COPS4, COTL1, COX4I1, COX5A, COX5B, COX6A1, COX6B1, COX6C, COX7A2, COX7C, COX8A, COXFA4, CPSF3, CPSF6, CRABP1, CRABP2, CRIPTO, CRTAP, CSDE1, CSE1L, CSRP2, CSTB, CTNNA1, CTSC, CUTA, CWC15, CWC27, CXADR, CYB5A, CYRIB, CYSTM1, DAD1, DARS1, DBI, DBN1, DCPH1, DDOST, DDT, DDX46, DDX5, DEK, DGUOK, DKK4, DLD, DLK1, DMAC1, DMKN, DNAJC1, DNAJC15, DNAJC2, DNMT1, DNMT3B, DNPH1, DPH3, DPY30, DST, DUSP23, DUSP6, DUT, DYNC2I2, DYNLL1, DYNLRB1, DYNLT1, EBPL, EDF1, EEF1A1, EEF1B2, EEF1D, EEF1E1, EEF1G, EI24, EID1, EIF1B, EIF2A, EIF3D, EIF3K, EIF3L, EIF4A2, EIF4A3, EIF4B, EIF4EBP1, EIF4EBP2, EIF4G1, EIF4G2, EIF5, EIF5B, ELAVL1, ELOB, ELOC, ELOVL5, EMC4, EMC6, ENC1, ENO1, ENOPH1, ENY2, EOMES, EPB41, ERH, ESCO1, ESD, ESF1, ETF1, ETFB, ETV4, EWSR1, EXOSC1, EXOSC8, FABP7, FAM162A, FAU, FBLN1, FBXO7, FDFT1, FEN1, FEZ1, FIS1, FKBP3, FKBP4, FNTA, FOXH1, FSCN1, FSTL1, FTH1, FTL, FUNDC2, FXYD6, G3BP1, GABARAP, GABARAPL1, GAD1, GADD45GIP1, GAL, GART, GCC2, GDI2, GGCT, GHITM, GJA1, GLOD4, GLUL, GMNN, GNAS, GNB2, GNG5, GNPDA1, GOLGA4, GOLGB1, GOLIM4, GOLM1, GPATCH4, GPC3, GPI, GPM6B, GPS1, GPX1, GPX4, GRN, GRSF1, GSTO1, GSTP1, GTF2A2, GTF2F2, GTF3C6, H1-0, H2AZ1, H2AZ2, H4C3, HADHB, HDAC1, HDAC2, HDDC2, HEBP2, HELLS, HEXB, HIBCH, HIGD2A, HIKESHI, HINT1, HMGA2, HMGB2, HMGN3, HMGN4, HMGN5, HMMR, HNRNPA0, HNRNPA1, HNRNPD, HNRNPDL, HNRNPF, HNRNPK, HNRNPLL, HP1BP3, HSBP1, HSD17B10, HSD17B4, HSPA8, HSPA9, HSPE1, IARS1, ID2, ID3, IDH1, IFITM1, IFITM2, IFITM3, IFT25, ILF2, ILF3, IMPDH2, IPO5, ISCA2, ISCU, ISOC1, ITGB1, ITM2C, IVNS1ABP, JAM3, JPT1, KARS1, KDELR1, KHDRBS1, KIF2A, KIF5B, KNOP1, KPNB1, KRT10, KRTCAP2, KTN1, L1TD1, LAGE3, LAMB1, LAMTOR4, LAMTOR5, LAPTM4B, LARP7, LARS1, LDHA, LGI1, LGMN, LMAN1, LOXL1, LRPPRC, LSM3, LSM5, LSM6, LSM7, LSM8, LTA4H, LTAP1, LUC7L3, LYAR, LYPLA1, MACROH2A1, MAGED1, MAGED2, MAGOH, MALSU1, MANF, MAP1B, MAPK1IP1L, MAPRE1, MARCKSL1, MAT2A, MCFD2, MCM3, MCM6, MCM7, MDK, MEA1, MESD, MEST, METTL23, METTL5, MGST1, MGST3, MICOS10, MID1IP1, MIF, MIMS2, MND1, MPLKIP, MRFAP1, MRPL10, MRPL11, MRPL13, MRPL14, MRPL17, MRPL18, MRPL21, MRPL22, MRPL23, MRPL27, MRPL32, MRPL34, MRPL47, MRPL51, MRPL52, MRPL57, MRPS15, MRPS16, MRPS2, MRPS21, MRPS23, MRPS27, MRPS34, MRPS6, MSMO1, MTCH1, MTHFD2, MTIF3, MYH10, MYL12A, MYL12B, MYL6, MYL6B, MYO10, N4BP2L2, NACA, NAP1L1, NASP, NBDY, NDUFA11, NDUFA12, NDUFA13, NDUFA6, NDUFA7, NDUFA8, NDUFAB1, NDUFAF4, NDUFB10, NDUFB11, NDUFB2, NDUFB6, NDUFB7, NDUFB8, NDUFB9, NDUFC1, NDUFC2, NDUFS3, NDUFS4, NDUFS5, NDUFS6, NDUFS7, NDUFS8, NDUFV2, NDUFV3, NEDD8, NFU1, NGRN, NHERF1, NHP2, NIFK, NIPBL, NME1, NME4, NOA1, NODAL, NOL7, NONO, NOP10, NOP53, NPC2, NPM1, NPM3, NRDC, NREP, NSD2, NSD3, NSRP1, NT5DC1, NTAQ1, NTS, NUCKS1, NUCLEOLIN, NUDT1, NUDT15, NUFIP2, NUP107, NUP54, NUP93, NUTF2, OAT, OCIAD2, ODC1, ORC6, OST4, P3H2, PALLD, PAPSS1, PARK7, PARP1, PBDC1, PCBP1, PCBP2, PCDH10, PCID2, PCLAF, PDCD5, PDIA4, PFDN2, PFDN4, PFDN5, PFN1, PFN2, PGD, PGM1, PHGDH, PHPT1, PKM, PLD3, PLIN3, PLTP, PMEL, PMPCB, PNISR, PNN, POLD2, POLR1D, POLR1F, POLR2F, POLR2G, POLR2H, POLR2I, POLR2K, POLR3K, POMP, PON2, POP7, PPA1, PPDPF, PPIA, PPIB, PPIG, PPIH, PPIL1, PPP1CB, PPP1CC, PPP2CA, PPP2R1A, PPT1, PRDX1, PRDX3, PRDX5, PRDX6, PRIM1, PRKAR1A, PRMT5, PRP4K, PRR11, PRRC2C, PSAP, PSAT1, PSMA2, PSMA3, PSMA4, PSMA6, PSMA7, PSMB1, PSMB2, PSMB3, PSMB4, PSMB6, PSMB7, PSMD1, PSMD11, PSMD13, PSMD2, PSME2, PTBP1, PTBP3, PTGES3, PTMA, PTP4A1, PTPMT1, PTTG1, PTTG1IP, PUF60, RAB13, RAB2A, RAB34, RABAC1, RAC1, RALA, RALBP1, RALY, RANBP1, RARRES2, RARS2, RBBP4, RBBP7, RBM25, RBM39, RBM8A, RBPMS2, RBX1, RCN2, RDH11, REX1BD, REXO2, RFC1, RHOA, RNF10, RNF181, RNF7, RNPS1, RPA1, RPA2, RPA3, RPAIN, RPF2, RPL10, RPL10A, RPL11, RPL12, RPL13, RPL14, RPL17, RPL18, RPL19, RPL22L1, RPL23, RPL23A, RPL24, RPL26, RPL27, RPL27A, RPL28, RPL29, RPL30, RPL31, RPL32, RPL34, RPL35, RPL35A, RPL36, RPL36AL, RPL37, RPL37A, RPL38, RPL41, RPL5, RPL6, RPL7A, RPL8, RPLP1, RPLP2, RPN1, RPN2, RPS11, RPS12, RPS13, RPS14, RPS15, RPS15A, RPS16, RPS19, RPS19BP1, RPS2, RPS20, RPS21, RPS23, RPS24, RPS25, RPS27A, RPS27L, RPS28, RPS29, RPS3, RPS3A, RPS4X, RPS4Y1, RPS5, RPS7, RPS8, RPS9, RRBP1, RRM1, RRM2, RSF1, RSL1D1, RSRC2, RTCB, RTF1, RTN4, RWDD1, S100A10, SAE1, SAP18, SARAF, SARNP, SAT1, SAT2, SCAND1, SCD, SDCBP, SEC61B, SEC61G, SELENOH, SELENOK, SELENOW, SEPHS2, SEPTIN11, SEPTIN7, SERF2, SERPINE2, SERPINH1, SETD5, SF1, SF3B5, SF3B6, SFPQ, SH3BGRL3, SHISAL2B, SHMT2, SINHCAF, SIVA1, SKA2, SKP1, SLC16A1, SLC25A1, SLC25A11, SLC25A39, SLC2A3, SLC39A8, SLC3A2, SLF1, SLIRP, SLTM, SMC2, SMC3, SMIM10L1, SMIM19, SMIM20, SMIM26, SNRNP40, SNRPA1, SNRPC, SNRPD1, SNRPD2, SNRPD3, SNRPE, SNRPF, SOD1, SOX2, SOX4, SP5, SPARC, SPCS1, SREK1IP1, SRI, SRP14, SRP19, SRP9, SRRM1, SRRM2, SRSF1, SRSF2, SRSF5, SRSF6, SS18L2, SSB, SSBP1, SSR1, SSR3, SSR4, STARD4, STK25, STRAP, SUB1, SUCLA2, SUCLG2, SUGT1, SUMO2, SURF4, SVBP, SYPL1, TAF15, TAF1D, TAX1BP1, TBCA, TBXT, TCEAL4, TCF12, TCP1, TET1, TFPI, TGIF1, TIMM13, TIMM17B, TIMM9, TIMP1, TM9SF2, TMBIM4, TMED2, TMEM147, TMEM14B, TMEM14C, TMEM160, TMEM256, TMEM258, TMEM50A, TMEM97, TMEM98, TMSB10, TMSB15A, TMSB4X, TMTC4, TOMM5, TOMM6, TOMM7, TOP1, TPBG, TPM3, TPR, TPRKB, TPST2, TPT1, TRAP1, TRAPPC2L, TRAPPC6A, TRDN, TRIM59, TRIP6, TRIR, TRMT112, TSPAN3, TSTD1, TTC3, TUBA1A, TUBA1B, TUBA1C, TUBB2A, TUBB2B, TUBB3, TUBG1, TUFM, TXN, TXNDC17, TXNL4A, U2AF1, U2SURP, UBA2, UBA3, UBA52, UBB, UBC, UBE2C, UBE2E1, UBE2T, UBL5, UBXN4, UFC1, UNG, UPF3B, UQCR10, UQCR11, UQCRB, UQCRC2, UQCRH, UQCRQ, USP44, UTP11, VAMP8, VAT1, VCAN, VCL, VCP, VDAC1, VIM, VKORC1, VPS29, WARS1, WDR1, WDR75, WDR83OS, WIPI2, WSB1, XBP1, XRCC6, YBX3, YTHDC1, YWHAH, YWHAZ, ZC3H13, ZC3H15, ZCCHC17, ZCCHC7, ZCRB1, ZNF146, ZNF207, ZNF706, ZNHIT1, ZNHIT3, ZRANB2, ZWILCH, ZWINT
Column: NIHMS1640257-supplement-1640257_SuppData1.xlsx-markers_S1_D1-Unnamed_5
Caption: cells from every time point into populations (Fig. 1a, c, data QC summary in **Supplementary Data 1**)

Paper: PMC7744443 (part 2 of 4)
